Paper: PMC3288549
Source: Rummagene, which extracts columns of genes from supplementary tables. Genes are given as human symbols even where the study used another organism, and not in the table's order.

Column: v1.xml-Table_III-Unnamed_0
Genes (6): CCNA1, CDKN2A, DAPK1, DCC, MGMT, TIMP3
